Paper: PMC6083526
Source: Rummagene, which extracts columns of genes from supplementary tables. Genes are given as human symbols even where the study used another organism, and not in the table's order.

Column: 12920_2018_380_MOESM2_ESM.xlsx-Supplementary_table_1-Unnamed_2
Caption: buffy coats using (QIAGEN Autopure LS kits. Six SNPs previously associated with GDM or T**2**)  Table S1. T2D M associated SNPs selected from previously published GWAS studies upto 2012 and GDM associated loci from previous candidate and GWAS studies. (*) indicate SNPs previously associated with GDM or T2D in India. Table S2. Association of previously reported GDM loci with glycemic traits. Table S3. Association of GDM loci identified in the current study with glycemic traits. (XLSX 30 kb)
Genes (58): ADCY5, ADRA2A, ANK1, ANKRD55, ARAP1, BCAR1, BCL11A, C2CD4B, CCND2, CDKAL1, CDKN2B, CRY2, DCD, DGKB, DUSP9, FADS1, FTO, GCK, GIPR, GLIS3, GRB10, GRB14, HMG20A, HMGA2, HNF4A, IGF1, IGF2BP2, INS, IRS1, JAZF1, KCNJ11, KCNQ1, KLHL42, MACF1, MADD, MAEA, MC4R, MTNR1B, NOTCH2, PPARG, PPP1R3A, PRC1, PROX1, PSMD6, SGCG, SLC2A2, SLC30A8, SUGP1, TCF7L2, THADA, TLE1, TP53INP1, VPS13C, WFS1, ZBED3, ZFAND3, ZFAND6, ZMIZ1

Column: 12920_2018_380_MOESM2_ESM.xlsx-Supplementary_table_2-Unnamed_8
Genes (9): ADCY5, CDKAL1, FTO, HHEX, IGF2BP2, KCNJ11, SLC30A8, TLE1, WFS1
